Source: Rummagene, which extracts columns of genes from supplementary tables. Genes are given as human symbols even where the study used another organism, and not in the table's order.

Genes (70): ABCF2 ACLY ALDH18A1 ANKRD28 ATP1A1 CCAR2 CKAP2 CTNND1 DDX17 DDX18 DDX3X DHX36 DNAJC10 EFTUD2 GEMIN4 GSN H2AC4 HIRA HLTF HNRNPM HNRNPR HNRNPU HNRNPUL1 HSPA5 HSPA9 IGF2BP1 IGF2BP3 ILF3 IMMT ITIH1 KLHL22 LEMD3 LGALS3BP LMNA LMNB2 MSH2 MTHFD1 MTREX MYO1C NCDN NFATC1 NOP56 NUCLEOLIN NUP107 PABPC4 PARP1 PFKL PLS3 PRKDC PTCD1 RAI14 RANBP2 RARS1 RPN1 SEC24C SLC25A13 SLC3A2 SND1 TAF15 TMPO TOP3A TRAP1 UBA1 UPF1 USP21 XPO1 XPO7 XRCC6 XRN2 ZBTB10
Column: JCSM-12-1669-s002.xlsx-Total_analysis_Increase-Symbol
Caption: 95 binding partners in HEK293 cells overexpressing FLAG‐tagged USP21 (Figure 4A, left, and Table **S1**)  Table S1. Lists of top differentially interacting proteins with USP21 by LC–MS/MS analysis. Top proteins differentially interacting with USP21 and showing increases in abundance with over 5 spectral counts in LC–MS/MS analysis were listed in separate supplemental information  Click here for additional data file

Paper: PMC8718070
